Gene lists read by software from the paper's tables and supplementary files (Rummagene). Names were converted to human gene symbols, whatever the organism studied; row order is not kept.

Genes (636): ZNF580, GGT5, RASD2, CHCHD10, RGCC, ACSBG1, TACR1, VANGL2, CCM2L, KCNT2, PDE3B, VSTM2L, RHOXF2B, SPMIP8, NLGN1, SCIN, CACNA1A, RAB5IF, HPCAL4, NAP1L5, CLCA2, INAFM2, CNTNAP3C, GLUL, ULBP1, ZNF469, ANKRD18B, SLC12A3, HGD, MYLK, EDIL3, BDH1, ROR2, CHSY3, PDGFRL, CRISPLD1, NMNAT3, MAFB, PEAR1, KLHL29, STAT1, PTGIS, MGAM, KIF21A, UNC5B, TMEM158, KCNK3, TBC1D9, ELFN2, DNAH5, IFNL1, SUSD2, H3C15, MGST1, RUNX3, TMEM47, ENPEP, ITPR3, KIRREL3, MFSD2A, GDA, COL4A6, IGF2BP1, PLS1, KLHDC7B, TMEM178B, SH2D4B, TMEM139, HHIP, ZNF385B, F2R, MAL2, IL18, TINCR, FHOD3, PPM1H, ZNF579, C3, CYRIA, YPEL2, NPM2, NHS, CDH6, IRX3, AKR1C3, GAGE13, SFRP2, H1-10, LDAH, RPS6KA2, PRRX1, MGLL, PLAAT3, FIBCD1, GLIS1, MLKL, RHOXF2, IFI6, TUNAR, LOXL4, SHISAL1, RNF157, PAQR5, SERPINB7, GRIN2A, CCDC136, CTU1, PITX2, BCO1, PDE9A, CAPN3, NOTCH3, COLEC12, COLEC10, ZNF804A, NR2F1, PIK3R2, CNTNAP3, SLC12A8, GPNMB, CTXN1, SYT17, APOL1, H3C10, IER5, SNRPN, SPP1, LUM, C1R, SQOR, NOL4L, CYTL1, PASD1, TENM1, ARHGAP28, ASDURF, MSI1, TNFSF9, GCNT1, MMP19, RNF150, MAFF, PPARGC1A, XKR7, CD22, HOXA9, EVA1B, TFEB, PRKCH, DNLZ, UGT2B7, PTPRU, SORL1, SPOCK3, PTPRN, CSAG3, IL2RA, LIMCH1, IL21R, ITPKB, COL15A1, AKR1B10, TDRD12, SORT1, ANTKMT, CXCL10, CSGALNACT1, S100P, VARS2, MT1F, LSR, SHISA3, SLX1A, ZNF618, RORB, SYTL5, CLDN23, TNFRSF1B, SLC2A10, USP51, FYB1, ATP2B2, C9orf40, TNFRSF25, RPL3L, NTRK2, COL13A1, SYT5, GRIN2B, ITM2A, XAF1, TMEM160, AMPD3, MX1, ABCC3, FOXO1, HLA-DRB1, DCST2, CTNNA2, TEX13C, TRAF3IP3, AFAP1L2, ABCA6, FCGBP, ELAPOR2, DYNC1I1, CPED1, KRTAP2-3, PROCR, LYSMD2, SRGAP3, EPDR1, TMEM121, TH, TENT5B, MSC, TXNL4A, GAGE1, PLXND1, SLC16A14, NPTXR, SNCA, NUDT16L1, PREX2, PODXL, EPHB2, INKA2, PLEK2, HNRNPA1L2, TP53I11, FHL1, CCND1, SLC27A6, CASP1, AK4, BCAM, SAMD9L, POU3F2, OAS2, FN1, SLC7A11, CITED4, STON2, KHDRBS3, TTC36, SLC14A1, TGFA, CSF2RA, MECOM, ZNF521, DNAH3, EIF2D, EBPL, GPC4, DIO3, PTPRB, PLEKHG4B, RGS2, PDK4, ADM2, GPX3, LPAR1, B3GAT2, PCDHGB5, NPNT, GABRE, GUCY1A2, APBB1IP, MESP1, JAG1, FBN2, ODAD2, HCN1, FAT1, IDO1, SRGN, STXBP6, TMEM40, SHC2, SSNA1, KANK4, GAGE12G, ARHGAP22, COL1A2, PTPRO, MAGEA1, ANXA3, TDO2, CDO1, COL5A3, FAP, CD68, INSYN2B, CADM1, TRNP1, CCDC9B, TSHZ3, COL4A2, PLPPR3, IFIH1, RHOBTB1, PRKD1, TCF15, SAMD9, IFI44, ABCA10, RAMP1, PDGFD, RIPOR3, PDE10A, ENDOG, GLCCI1, LYN, FAM9C, BMF, ALPP, COL18A1, ANXA8, CCR4, RRAGD, DCLK3, PPP1R35, MYLIP, CHN1, TRHDE, RHEX, SCN9A, FAM107B, ABCA9, COL23A1, TLNRD1, DPYSL3, GAGE2A, ST8SIA4, DRD1, APOBEC3C, PCSK1N, IGFBP6, SCN2A, KLF13, FRY, AK5, MCTP2, FOXB1, WFDC1, ROBO2, MDGA2, ATP9A, IFI44L, EBF2, FGF13, DNAJC22, GABRA3, RXFP1, DRC10, PLSCR4, SHISA9, TNFRSF6B, NTNG1, PDE3A, UBE2QL1, MACROD1, CDH17, MYOCD, IL34, PHYHIPL, VGF, BMP5, OSR1, KCNK15, CFH, NHSL1, RASGRP3, TLL1, GCNT3, ST6GAL1, RSAD2, FOXF2, CCDC3, SRPX2, IFI27, CCN5, MEI4, CARD6, STARD8, FLRT3, CALB2, MBOAT1, RBM20, PTGS1, BMP4, LRRN1, PTN, OLFML2B, SULF2, CYB5R2, ANGPT1, PKP3, CXCL12, TRIM29, GUCY1B1, PRSS21, SEMA6D, CA8, SYNE1, CPS1, MAN1C1, RELN, APOL3, PLEKHG5, TEN1, MPP4, ST3GAL5, COL14A1, SEL1L3, THRB, PTH1R, ANK2, PAX5, INAFM1, IFIT1, KLHL4, H4C8, TMEM52B, HOXA3, ST20-MTHFS, SLC40A1, PRDM8, CDH4, VNN1, HS6ST3, IFITM1, ACE, MTUS1, BEST1, RALGPS2, TOX, ZNF215, L1CAM, DHRS2, PTGDR, HOXB2, LAMP3, ARHGDIB, STK26, NDUFAF8, ELAPOR1, STEAP4, BACE2, PRAG1, DOK6, PTCHD4, ARHGAP26, PHYHD1, PDZRN3, GBP4, ITGA4, CEBPB, FMN2, RGS5, TCF7L1, ADAMTS19, SVEP1, SNTB1, CPXM1, SYCE1L, VCAN, ANKRD18A, GPRC5B, NDRG1, H4C5, CHST7, KRT10, IGFBP4, PTPRD, GAD1, SERINC5, ASB5, MYCT1, KRT18, SOX18, CLDN2, RFX8, CLGN, PNMA2, FOXQ1, CLEC4A, NGF, OAS1, NUDT8, CCL28, PPM1K, SERPINE1, ADORA1, ARHGAP29, AQP3, ATP5F1D, SLC22A15, SERPINB5, RAMP2, CDKL5, H3C14, AGMAT, SH3RF2, WHRN, LAMA3, LIN7A, PDF, EDA2R, SLC7A2, ADAMTS7, PREX1, MAPK8IP2, DRD4, JHY, MERTK, C4orf36, SIRPB1, CDC42BPG, PRR7, IQGAP2, LOXL1, KCNC3, BGN, OPN3, LAMA1, CD24, PCDH18, DSG2, ADAMTS12, MASP1, ALPI, ALPL, PLEKHA6, TBX15, MBNL3, RAPGEF3, CLEC2B, G0S2, CDH16, DNAH12, COL1A1, IL36G, ACSS1, UGT1A7, ABCB1, CA2, ARSL, ADD3, PRKAR2B, CFB, HKDC1, LTBP1, FAM153A, NICOL1, CCDC85A, ANO1, SBSPON, ENHO, CEMIP, LRRCC1, MAGEA6, HEY1, COL4A1, PTGFRN, CD36, PCNX2, NOG, SHANK2, DNM3, ABCA1, ZNF771, DAPK1, TDRD9, DPF1, ANKRD29, SAC3D1, ABCA12, SCARA5, CHI3L1, DUSP10, GAGE12F, KRT19, CPVL, CXCL6, KCNJ16, SACK1H, PPFIBP2, PADI2, KCNG3, LAMA2, C11orf87, B3GALNT1, SLC1A4, SIPA1L2, HOXB8, UBA7, JPH1, ABLIM3, CLSTN2, C1S, PDZD2, RCAN3, MARCOL, KCNK6, HLA-DQB1, NPAS2, GIPC3, DCN, RARRES2, APLN, BOC, PLEKHS1, PDE5A, PLXNC1, PPARG, KRT8, HMCN1, OCIAD2, NKD2, PLXDC2, CELF2, ITGA6, UNC5C, ATCAY, ALDH3A1, AKR1C1, AVPR2, ADGRB1, C4BPB, NUPR1, HLX, PRRX2, ADAMTS3, KCNH5, PLXDC1
Column: ijbsv21p2201s2.xlsx-S5_BT549_shCtrl-shFAT1_2-gene_id

Genes (638): NKD2, SVEP1, KCNC3, OAS2, WHRN, IFITM1, TLL1, CHI3L1, AGMAT, TXNL4A, C4BPB, IER5, TRIM29, DNAJC22, KHDRBS3, ANO1, ELAPOR2, CYTL1, PCDH18, PLPPR3, PAQR5, MCTP2, ITM2A, CA8, PDGFRL, COL15A1, MAFB, MGLL, FAP, ACE, ANTKMT, PLXDC1, ABCC3, ENDOG, TRNP1, CACNA1A, ABLIM3, PLEKHG4B, IL36G, SYNE1, RORB, TNFRSF6B, ATCAY, IFI44L, IGFBP6, OPN3, SUSD2, DAPK1, PDE9A, HLA-DRB1, SAMD9L, PDZRN3, SULF2, PPP1R35, ITGA4, IDO1, KRT8, ADAMTS12, ATP5F1D, PTGFRN, TMEM158, TFEB, PEAR1, PDE5A, KIRREL3, ANGPT1, TUNAR, FAM9C, HOXA3, ADAMTS19, TDRD12, OSR1, GPC4, AVPR2, GUCY1B1, SLC7A2, CALB2, SLC12A3, OLFML2B, DUSP10, RHOXF2B, IFI6, CEMIP, STK26, NPAS2, SLC1A4, PPM1K, PTPRD, ADGRB1, SLC16A14, NDUFAF8, FLRT3, APOBEC3C, CTNNA2, RFX8, ATP2B2, MEI4, MX1, TINCR, PPFIBP2, ELFN2, ALPL, C4orf36, MBNL3, LRRCC1, SPMIP8, SERINC5, BACE2, PRKD1, CDKL5, MMP19, PIK3R2, NPNT, ANXA3, MT1F, MLKL, EIF2D, MARCOL, SNRPN, TNFSF9, SLC2A10, MGAM, RGS2, AK4, ANK2, ZNF385B, GGT5, ARSL, PDF, SPP1, ADAMTS7, KCNK15, LIMCH1, KRTAP2-3, ARHGAP28, SH3RF2, IL18, CCDC136, GPX3, SCN2A, CLEC4A, IFNL1, BDH1, MAN1C1, FBN2, PLS1, JPH1, AKR1C1, DIO3, RALGPS2, CD68, KLHDC7B, PRAG1, NICOL1, SERPINB7, RSAD2, CDO1, H3C15, PNMA2, FIBCD1, PTPRB, CHCHD10, PRKAR2B, FOXQ1, FAM153A, RAMP2, NOG, ZNF215, KANK4, PDE3A, SHC2, PLEK2, BCAM, KCNT2, LSR, LTBP1, CCL28, UBE2QL1, C3, CPED1, IL34, CRISPLD1, TENT5B, SYT5, CXCL6, DSG2, RAB5IF, CCND1, STEAP4, EDIL3, COL18A1, PRKCH, APOL1, TRAF3IP3, MBOAT1, CCDC9B, CHSY3, MECOM, ARHGDIB, ZNF771, FAM107B, AKR1C3, BGN, UBA7, SHISA3, NUDT16L1, SNTB1, SORT1, PHYHIPL, PODXL, FYB1, LDAH, TRHDE, TNFRSF1B, ALPP, LAMA2, PPARGC1A, KCNK6, SLC7A11, SAC3D1, PPARG, CADM1, RELN, CNTNAP3, DPYSL3, FOXF2, AQP3, TSHZ3, EBPL, C9orf40, PRRX2, RARRES2, IFIT1, SLC40A1, GCNT3, GAGE13, GUCY1A2, PREX2, TEX13C, SCN9A, TMEM40, UGT1A7, RPS6KA2, PRRX1, PREX1, TMEM52B, NPTXR, PADI2, BOC, ZNF469, SPOCK3, PTH1R, DRD4, KRT18, RHOBTB1, CLGN, KCNJ16, CSGALNACT1, AFAP1L2, MAGEA6, CA2, LOXL1, NUPR1, RAMP1, ZNF579, PLEKHS1, ABCA9, ABCA12, SORL1, CYB5R2, ASB5, CPS1, SH2D4B, RNF150, IQGAP2, NHSL1, HKDC1, DCN, NOL4L, GAGE2A, GAGE1, IRX3, FOXO1, AK5, CDH17, GAD1, CITED4, EBF2, PITX2, ABCB1, TGFA, RRAGD, IFI27, RGCC, SYCE1L, PCNX2, COL4A6, KRT19, ABCA10, COL5A3, BMP5, GCNT1, PASD1, BCO1, TMEM47, NOTCH3, CCN5, PLAAT3, COLEC12, SIPA1L2, ZNF580, SRPX2, ADM2, LAMP3, HCN1, CHST7, SNCA, HMCN1, LAMA3, ITPKB, COL13A1, TMEM139, ANXA8, LUM, PHYHD1, EVA1B, YPEL2, LYSMD2, SRGAP3, IGFBP4, MYLK, RASGRP3, GLCCI1, DPF1, PLXND1, SEL1L3, VARS2, RBM20, PCSK1N, SAMD9, ITGA6, GLUL, ALPI, TBX15, TBC1D9, COL14A1, DRC10, ROBO2, CLDN23, C1R, RFLNA, PTGS1, FGF13, TCF7L1, SHISA9, PDK4, F2R, MYCT1, SFRP2, CD24, RUNX3, BEST1, MFSD2A, CDH6, OCIAD2, HS6ST3, CAPN3, AKR1B10, ACSBG1, DNAH3, IGF2BP1, EDA2R, CLDN2, LOXL4, ULBP1, FMN2, CLEC2B, BMP4, MACROD1, PLXDC2, ODAD2, ADD3, SSNA1, MESP1, ITPR3, VANGL2, EPDR1, CCR4, NTNG1, HLA-DQB1, KLHL4, HLX, RHEX, TMEM121, KCNK3, LIN7A, KIF21A, SOX18, CASP1, TNFRSF25, CLSTN2, XKR7, APOL3, ENPEP, G0S2, ADORA1, RXFP1, INAFM2, GLIS1, JHY, VGF, DOK6, PDE3B, MAFF, HEY1, COL23A1, MGST1, ST20-MTHFS, INAFM1, KCNG3, FHL1, ZNF804A, CFB, MAL2, ZNF618, SCARA5, LPAR1, HOXB8, ABCA6, GAGE12G, SLC12A8, UGT2B7, MYOCD, ROR2, CSF2RA, GABRA3, SYT17, DNLZ, TDRD9, CEBPB, SLC14A1, IFIH1, L1CAM, LYN, CSAG3, MTUS1, DRD1, CFH, PRR7, B3GALNT1, SQOR, FOXB1, SYTL5, KLHL29, ST8SIA4, CXCL12, HHIP, PCDHGB5, UNC5B, NPM2, MAPK8IP2, SIRPB1, CDH16, MERTK, INKA2, PRDM8, DYNC1I1, SERPINE1, NDRG1, ANKRD29, TCF15, JAG1, VNN1, PLXNC1, FAT1, RIPOR3, DNM3, TP53I11, PTCHD4, CTU1, XAF1, GIPC3, CELF2, ARHGAP29, HERC3, AMPD3, CCDC3, WFDC1, KRT10, H4C8, ASDURF, CLCA2, PTGDR, THRB, COL1A1, C11orf87, S100P, MDGA2, ARHGAP26, SHISAL1, VCAN, PLEKHA6, DNAH12, NHS, HOXA9, PKP3, COL4A1, H1-10, LAMA1, TMEM178B, GBP4, TENM1, SLX1A, ST6GAL1, BMF, GRIN2A, CPVL, VSTM2L, PTN, ARHGAP22, TDO2, TLNRD1, TACR1, PAX5, IL21R, APLN, TTC36, TEN1, SBSPON, MASP1, TH, PTGIS, PDGFD, PPM1H, FN1, COL4A2, MYLIP, RGS5, CHN1, TMEM160, RAPGEF3, ALDH3A1, ST3GAL5, NMNAT3, PDZD2, SRGN, GABRE, NGF, DHRS2, NUDT8, RHOXF2, MAGEA1, GDA, PROCR, SCIN, C1S, CCDC85A, INSYN2B, KLF13, ANKRD18A, SERPINB5, H4C5, NTRK2, MSC, OAS1, ANKRD18B, SACK1H, HOXB2, CXCL10, HPCAL4, B3GAT2, EPHB2, SLC22A15, CARD6, PTPRU, CYRIA, CDH4, STAT1, GRIN2B, COL1A2, ENHO, ZNF521, STXBP6, CPXM1, TOX, DCLK3, NLGN1, COLEC10, SHANK2, STARD8, CD36, CDC42BPG, ELAPOR1, MPP4, H3C10, PLSCR4, PTPRN, GPNMB, ACSS1, CNTNAP3C, APBB1IP, PTPRO, DNAH5, RASD2, FHOD3, SEMA6D, GPRC5B, ATP9A, PDE10A, STON2, UNC5C, NAP1L5, LRRN1, PLEKHG5, KCNH5, MSI1, POU3F2, H3C14, RNF157, GAGE12F, IL2RA, RPL3L, FCGBP, HGD, FRY, HNRNPA1L2, ABCA1, NR2F1, CCM2L, CTXN1, SLC27A6, PRSS21, USP51, ADAMTS3, IFI44, DCST2, CD22, RCAN3
Column: ijbsv21p2201s2.xlsx-S5_BT549_shCtrl-shFAT1_2-gene_name

Genes (292): TGM2, IL18, LAMA2, CEBPB, ALDH1A1, TEK, CITED4, RNF157, CRYAB, MBLAC1, MREG, PAK3, SLC7A2, HSH2D, PPIL6, SEL1L3, AKR1C3, SLC38A5, NFE2, CLCA2, C4BPB, RELN, CCL28, LYSMD2, ALDH3B2, HOXA3, UTS2, SHANK2, KCNT2, ELF3, PTPRD, CCDC198, UBA7, DSCAML1, MESP1, SHC2, FRMPD3, CYP11A1, IFI27, MASP1, CFH, CX3CL1, SNCA, MRGPRX2, ATP5F1D, GAGE12G, MCTP2, NEFH, SULF2, HHIP, WFDC1, PLEK2, ALPP, ANXA8, NGF, POC1B-GALNT4, LCN2, KRT10, CPS1, ATP9B, RAB25, MC4R, EN1, LIMCH1, MECOM, SSNA1, CCM2L, C1QTNF6, GAGE13, SLC22A14, SCARA5, GCNT3, PIK3R2, SAC3D1, MAGEA1, ATF7IP2, PTPRN, ACSL6, ANTKMT, COL5A3, RIPOR3, ANXA8L1, NR2F6, PDGFRL, TRIM29, CFI, S100A14, SNX10, MAL, KLK5, TDRD12, ASB5, KLHDC7B, PTGS1, TRIM55, CHAC1, NOG, TLL1, UNC5C, TACSTD2, PCSK1N, MYCT1, SLC1A4, MMP9, UGT1A6, SLC1A1, HGD, RHOXF2, SYT17, PTPRB, MKX, NPR1, BMP5, KANK4, FMC1-LUC7L2, H1-10, CXCL6, ARHGDIB, PLXDC2, BANK1, COL15A1, NPM2, PRR7, PTPRM, OTOGL, TRHDE, TLNRD1, GAGE12F, KMO, RARRES2, HKDC1, APOBEC3C, UPK3BL2, BGN, SOX18, LRRC17, SRGN, AKR1C2, KLK6, COL14A1, DDIT4L, CFB, RHOXF2B, KIRREL3, PDZK1IP1, KRT8, NMNAT3, BACE2, HAND1, MMP1, IGFL3, IFITM1, TM4SF19, PASD1, ESR1, MSR1, SHISA2, VGF, G0S2, NLRP2, BEST1, SDC1, SH3TC1, NHS, CTNNA2, COLEC10, RBPMS, CDH17, MUC4, MAN1C1, MARCOL, XDH, SERPINB2, NPNT, TXNL4A, CTU1, COMMD3-BMI1, IFNL1, PHYHIPL, SYT13, SLC12A3, ASPN, HLF, VCAM1, ARHGAP28, CLGN, SELENBP1, ARSL, PCNX2, RHOBTB1, GBP2, CAMK2N1, DNAJC22, ZNF579, KCNJ16, ZBED6, CHCHD10, INAFM1, SPINT2, UNC5B, XKR7, KCNK3, STXBP6, C1S, BCAP29, HNF1B, C3, GPM6A, ADM2, ISY1-RAB43, PTPRO, ESM1, CHST7, INHBB, INSYN2B, TDRD9, PCDH1, TCF15, PIK3AP1, GP1BB, AKR1B10, EDIL3, IDO1, ALPI, SERPINE1, TMEM130, HLA-DMA, FILIP1L, NPAS2, GAGE1, FGFBP1, NTNG2, GUCY1B1, SP6, LIN7A, GAL, LAMA1, PLEKHA6, PREX2, SERPINB5, MPP4, TNFRSF6B, SLX1A, GAGE2A, CYTL1, PCDHGB5, NDUFAF8, CCN5, EPB41L3, B3GALNT1, TGIF2-RAB5IF, ZNF469, PDE10A, ZNF580, KRT19, EPDR1, GPNMB, PDZD2, NAP1L5, HLA-DQB1, SFN, WNT16, IGFL2, PPFIBP2, CHN1, PDF, DIRAS3, VGLL1, RAPGEF3, LANCL3, PDK4, OAS1, KIF12, MMP3, DCN, CDO1, C1R, SERPINB7, TMEM160, APOL1, SOCS1, HBQ1, AQP3, GDA, SPP1, TAGLN, FOXC2, DNLZ, STON2, RHEX, SCN2A, HAVCR1
Column: ijbsv21p2201s2.xlsx-S6_BT549_shCtrl-shFAT_5-ENSG00000131018

Genes (294): POC1B-GALNT4, GDA, CFB, RELN, LAMA1, UPK3BL2, KRT8, WNT16, NPNT, PTGS1, ARSL, RIPOR3, LCN2, ASPN, SERPINB5, LYSMD2, PTPRD, CITED4, LIN7A, PPIL6, TLNRD1, CX3CL1, ARHGAP28, SH3TC1, NDUFAF8, PTPRM, CYTL1, PCDH1, CTU1, AQP3, DSCAML1, FOXC2, MESP1, MBLAC1, TGM2, FGFBP1, GAGE12G, CDH17, RHOXF2, UBA7, UNC5B, HGD, C3, CHST7, EDIL3, SELENBP1, GAL, PASD1, MASP1, KRT10, CEBPB, MYCT1, BGN, SCN2A, PREX2, PDZK1IP1, EPDR1, DCN, SHANK2, COLEC10, WFDC1, ZNF580, AKR1C3, MSR1, TRHDE, BACE2, TACSTD2, OTOGL, SLC38A5, GBP2, PLXDC2, MRGPRX2, MMP3, SYT13, CDO1, XKR7, AKR1B10, HLA-DQB1, AKR1C2, TM4SF19, C1S, HOXA3, SOX18, IL18, PCSK1N, KCNK3, HAVCR1, CTNNA2, RAPGEF3, INHBB, TGIF2-RAB5IF, C4BPB, SCARA5, ESM1, SP6, LRRC17, ALPI, VGF, PHYHIPL, HKDC1, CRYAB, SHISA2, PDK4, RNF157, FRMPD3, GP1BB, RHOBTB1, C1R, KMO, CXCL6, PTPRB, NMNAT3, STXBP6, CHAC1, SULF2, PDF, INSYN2B, IDO1, NLRP2, ZNF579, MAGEA1, BCAP29, SFN, NPAS2, MC4R, IFNL1, SHC2, CLGN, COL5A3, MMP1, H1-10, NGF, SLX1A, CLCA2, IFI27, GCNT3, KLK6, MKX, FILIP1L, PCNX2, ESR1, DNLZ, NPR1, CFI, MCTP2, PTPRO, TRIM55, NTNG2, B3GALNT1, CHN1, GALNT13, DIRAS3, BANK1, UNC5C, CYP11A1, GAGE1, IGFL2, EN1, PLEKHA6, PLEK2, TNFRSF6B, RAB25, ARHGDIB, NHS, ZBED6, COMMD3-BMI1, EPB41L3, PAK3, SPINT2, SNX10, COL15A1, IFITM1, CHCHD10, ALDH1A1, ISY1-RAB43, SEL1L3, LAMA2, PIK3R2, ADM2, DDIT4L, MUC4, DNAJC22, KRT19, PPFIBP2, UTS2, SLC22A14, SERPINB2, PTPRN, ALDH3B2, SLC12A3, GPM6A, BMP5, MMP9, SLC1A4, TRIM29, SERPINE1, APOL1, ANXA8, KANK4, ATP5F1D, TLL1, RBPMS, LIMCH1, HHIP, SLC7A2, ATP9B, S100A14, MPP4, TMEM130, HNF1B, SOCS1, ANXA8L1, CFH, KIRREL3, ALPP, ANTKMT, HSH2D, PIK3AP1, HLF, INAFM1, HLA-DMA, KCNJ16, GAGE2A, SPP1, ATF7IP2, ACSL6, XDH, OAS1, TCF15, G0S2, GUCY1B1, RHOXF2B, MECOM, LANCL3, MREG, COL14A1, NAP1L5, VCAM1, CAMK2N1, NEFH, SLC1A1, SYT17, ZNF469, NFE2, SAC3D1, GPNMB, TAGLN, CPS1, RHEX, C1QTNF6, HBQ1, FMC1-LUC7L2, SRGN, PCDHGB5, TXNL4A, SDC1, KLHDC7B, CCL28, GAGE12F, TMEM160, PDZD2, SNCA, VGLL1, MAL, CCM2L, TDRD12, IGFL3, STON2, CCN5, GAGE13, HAND1, MAN1C1, KLK5, BEST1, UGT1A6, PDE10A, PRR7, APOBEC3C, NPM2, ASB5, PDGFRL, CCDC198, NR2F6, RARRES2, TEK, MARCOL, NOG, TDRD9, SERPINB7, KCNT2, SSNA1, HERC3, ELF3, KIF12
Column: ijbsv21p2201s2.xlsx-S6_BT549_shCtrl-shFAT_5-SYNE1

Genes (293): CHST7, TLNRD1, DDIT4L, ELF3, SLC1A1, MKX, HBQ1, TXNL4A, SERPINE1, HGD, ANTKMT, CHN1, SH3TC1, GP1BB, NPNT, SRGN, RAB25, MECOM, KCNK3, C1R, NAP1L5, LAMA2, AKR1B10, C4BPB, ZNF579, CPS1, IDO1, BCAP29, SYNE1, LANCL3, C3, TGM2, SYT17, NGF, ACSL6, BGN, GAGE1, PDZK1IP1, PCDH1, PIK3AP1, DIRAS3, TCF15, PTPRO, CYP11A1, VGF, GAL, TM4SF19, LRRC17, SOX18, FMC1-LUC7L2, MAN1C1, RNF157, PDGFRL, XDH, SCN2A, NEFH, PDF, RIPOR3, RAPGEF3, NDUFAF8, SFN, PAK3, TRIM29, MUC4, PDZD2, ALPP, SELENBP1, HKDC1, TMEM130, PASD1, KLK5, RHEX, EPB41L3, S100A14, ISY1-RAB43, ESM1, C1S, SERPINB5, KRT10, CLGN, STON2, GPNMB, NOG, KCNJ16, BANK1, MCTP2, KRT19, CTU1, FRMPD3, NLRP2, B3GALNT1, DNAJC22, VGLL1, GCNT3, RHOXF2B, FILIP1L, H1-10, SEL1L3, PTPRB, MMP1, CFI, SERPINB7, RARRES2, CCN5, COL15A1, NR2F6, ATP5F1D, NHS, RELN, OTOGL, CCM2L, INAFM1, SCARA5, KANK4, APOBEC3C, NPAS2, IFITM1, SAC3D1, SHC2, INSYN2B, TNFRSF6B, GUCY1B1, ASB5, MSR1, MAGEA1, EDIL3, SULF2, GAGE12F, WFDC1, SSNA1, HAND1, TACSTD2, COMMD3-BMI1, MAL, OAS1, TGIF2-RAB5IF, CFH, CX3CL1, SERPINB2, HOXA3, TEK, UTS2, PCSK1N, HLA-DMA, TDRD9, AQP3, NMNAT3, PREX2, ARHGDIB, COL5A3, ALDH3B2, KLK6, PIK3R2, TRIM55, MASP1, CHAC1, ZBED6, MMP9, GAGE12G, CFB, HLF, PLEKHA6, SLX1A, ARHGAP28, HNF1B, PLEK2, DCN, PLXDC2, TAGLN, CCL28, SPINT2, GPM6A, MMP3, HLA-DQB1, KIRREL3, STXBP6, SLC1A4, KCNT2, ATP9B, COLEC10, MYCT1, APOL1, CDO1, UPK3BL2, XKR7, ARSL, BACE2, MC4R, GDA, HHIP, KLHDC7B, MBLAC1, SHANK2, C1QTNF6, KIF12, GBP2, EN1, PCNX2, PTPRM, SDC1, ESR1, MRGPRX2, GAGE2A, CCDC198, NFE2, SP6, PDE10A, CXCL6, PTPRD, ZNF580, SLC38A5, BEST1, INHBB, SOCS1, CLCA2, NPR1, NTNG2, IGFL2, ALDH1A1, G0S2, KRT8, FGFBP1, LIN7A, MESP1, GAGE13, WNT16, PPFIBP2, ALPI, FOXC2, SLC22A14, MREG, UBA7, RBPMS, HAVCR1, CYTL1, ASPN, ANXA8, RHOBTB1, ANXA8L1, UGT1A6, HSH2D, LIMCH1, PTGS1, SNX10, ADM2, VCAM1, CEBPB, CHCHD10, SNCA, SPP1, CDH17, IGFL3, IL18, UNC5B, SYT13, MPP4, AKR1C3, PDK4, TMEM160, LAMA1, UNC5C, ZNF469, BMP5, PRR7, SHISA2, DSCAML1, LCN2, SLC7A2, IFI27, CTNNA2, TDRD12, CAMK2N1, AKR1C2, PHYHIPL, SLC12A3, LYSMD2, PPIL6, RHOXF2, ATF7IP2, CITED4, NPM2, TLL1, CRYAB, EPDR1, MARCOL, IFNL1, DNLZ, PTPRN, KMO, POC1B-GALNT4, PCDHGB5, COL14A1, TRHDE
Column: ijbsv21p2201s2.xlsx-S6_BT549_shCtrl-shFAT_5-gene_id

Genes (295): EPDR1, CCN5, PIK3R2, LIN7A, COLEC10, KRT19, SFN, GPM6A, ARHGAP28, FILIP1L, MKX, SHISA2, GBP2, MYCT1, MCTP2, TGIF2-RAB5IF, ESR1, GALNT13, VGF, PAK3, RELN, GAGE1, KLK5, MBLAC1, DDIT4L, KRT10, ELF3, LRRC17, CFI, KLHDC7B, VGLL1, MREG, TLNRD1, INAFM1, FRMPD3, DNAJC22, PTPRM, IDO1, ZBED6, MUC4, CITED4, SAC3D1, DCN, ZNF579, UNC5B, HERC3, KANK4, TMEM130, HNF1B, PCNX2, PLXDC2, ANXA8L1, TM4SF19, IFI27, MMP1, GAGE2A, STXBP6, B3GALNT1, PTPRD, SNX10, SCN2A, ASPN, PLEK2, H1-10, SERPINB2, MPP4, TACSTD2, DIRAS3, SLC1A4, UNC5C, SHC2, CCL28, TEK, BANK1, RNF157, PDF, EN1, NGF, ANXA8, KIF12, SERPINB5, C3, SOX18, HBQ1, AKR1C2, BMP5, HKDC1, RBPMS, KCNK3, NPNT, TMEM160, MRGPRX2, UBA7, PPIL6, EDIL3, SNCA, TAGLN, TXNL4A, CFB, FMC1-LUC7L2, C4BPB, INHBB, PTPRN, COL5A3, RAPGEF3, ALPP, CEBPB, VCAM1, PTPRB, SRGN, CLGN, NAP1L5, MAN1C1, ATF7IP2, HSH2D, SYT17, LAMA2, NTNG2, BGN, GPNMB, SERPINB7, SSNA1, UPK3BL2, AQP3, NDUFAF8, RIPOR3, KIRREL3, SPINT2, MECOM, GAGE12G, NPAS2, GP1BB, CHCHD10, BCAP29, NOG, ATP5F1D, PCDH1, TRIM29, SCARA5, ASB5, NMNAT3, SYT13, WNT16, APOBEC3C, RARRES2, XKR7, PLEKHA6, SLC7A2, SPP1, ESM1, GAGE13, CHN1, HAVCR1, CHAC1, C1QTNF6, LYSMD2, UGT1A6, SLX1A, RHOXF2B, PDGFRL, EPB41L3, PCDHGB5, MESP1, G0S2, MASP1, OAS1, NHS, IGFL3, LANCL3, CYP11A1, BEST1, RHOXF2, CTU1, HAND1, PREX2, LAMA1, MARCOL, BACE2, CYTL1, PASD1, MAL, RHEX, POC1B-GALNT4, LCN2, IGFL2, HLA-DQB1, ARHGDIB, ANTKMT, PTPRO, NLRP2, FOXC2, C1S, FGFBP1, CCDC198, IFITM1, COL14A1, PCSK1N, NFE2, PRR7, PDK4, ALDH1A1, KMO, IFNL1, HOXA3, CCM2L, TCF15, KLK6, ATP9B, KRT8, PTGS1, ZNF580, GCNT3, IL18, ADM2, PDZK1IP1, MC4R, C1R, SH3TC1, NEFH, SLC38A5, MMP9, KCNT2, HLF, STON2, GDA, CAMK2N1, WFDC1, SELENBP1, TLL1, ZNF469, CDO1, TGM2, SOCS1, AKR1B10, MMP3, PIK3AP1, HHIP, RHOBTB1, AKR1C3, DNLZ, CFH, CRYAB, GUCY1B1, RAB25, SERPINE1, SYNE1, CDH17, NR2F6, SDC1, APOL1, TRHDE, OTOGL, CX3CL1, ACSL6, COL15A1, SLC22A14, TDRD12, CXCL6, MAGEA1, TRIM55, PPFIBP2, PHYHIPL, NPM2, CPS1, TDRD9, MSR1, PDE10A, SULF2, ALPI, LIMCH1, ISY1-RAB43, SLC1A1, CLCA2, GAGE12F, NPR1, UTS2, HLA-DMA, KCNJ16, TNFRSF6B, GAL, ALDH3B2, COMMD3-BMI1, SHANK2, SP6, INSYN2B, XDH, DSCAML1, ARSL, PDZD2, CTNNA2, SEL1L3, S100A14, SLC12A3, CHST7, HGD
Column: ijbsv21p2201s2.xlsx-S6_BT549_shCtrl-shFAT_5-gene_name

Genes (1267): BDKRB1, RORB, HSD17B11, FAM216B, PKD1L2, LANCL3, AOX1, HOXD9, ZNF608, ADGRF1, KIF3C, CA11, MYLK4, SLC7A2, DIO2, DLG3, ELN, ANOS1, LFNG, ATP9A, DACH1, MDGA2, NDRG2, MAGED4B, TMEM52B, MAP10, ROR2, HYI, AADAT, SLC19A3, SDR16C5, PLXNA2, ANXA8, BMPR1B, TRIM55, SRGAP3, VASN, CARF, WFIKKN1, RPS6KA2, NRCAM, SLITRK6, FGD6, CYP26B1, SMO, MOXD1, DKK2, BMAL2, COL19A1, STEAP2, MAP3K5, FRY, RTN1, SRPX, ARNT2, YPEL3, PSG9, IGLON5, ZC3H6, CDH6, SLC6A15, ARRB1, PCDHGA1, ABLIM1, TRANK1, ADORA2A, CSTB, SLITRK4, LRRCC1, EPHB3, CEMIP, NIPSNAP1, LRRC37A3, SLC8A1, SELENOV, HECW1, CHST5, MKRN3, KCNK2, VPS37D, TAFA2, DBP, SOX7, KCNS1, CLIP4, PTGFR, ANTXR2, GTF2IRD2B, CISH, CSRP2, VAT1L, SLITRK2, VARS2, OSBPL7, CYP24A1, TLR5, ACHE, ECSCR, FABP4, ZNF711, MYRF, STEAP1, RIPOR3, PRKCH, PCOLCE, KLC4, SHC2, CYGB, CORO2A, ARFGEF3, PLAUR, TRABD2A, IGSF1, CD68, SLC9A9, LINGO1, BTBD3, H4C12, POLR1G, DBNDD1, PLPP3, NTRK2, MOB3B, AMOT, IFNGR1, TMSB4X, COL6A2, JUP, ZNF362, TIMP4, F2RL2, HDIP1, CERS4, ELAPOR2, AMPD3, EFNA2, ROBO2, ANGPTL4, PAQR6, GBP1, ZNF843, MXRA8, GAL3ST4, PAPPA, MDFI, BDH2, TMEM220, BMP8B, KRT81, ARHGAP36, KCNG1, DLK1, MASP1, RAB38, SORT1, EGR1, ZNF662, HSPB6, PGM5, LITAF, BHMT2, CD109, BCL2A1, GABRE, DOK1, ZNF732, VCAN, PHEX, ADCY7, JCAD, ENPP4, ATOH1, PTP4A3, CD163L1, NUPR1, FAXC, HAS3, SPSB3, GNG7, TANC1, PRSS27, ZHX2, PRR15, PSORS1C1, GPC2, FBLN1, KCNB1, PTGFRN, AKAP5, KRABD2, HAPLN3, LIPG, TSKU, TMC6, DPYSL5, EPHB1, SAMD12, PDZRN3, HNRNPA1L3, PDZD4, COL8A1, OLR1, DCC, OPHN1, TNFRSF6B, TTC39C, ADAM33, CFAP47, FNDC11, MYB, SPON1, INAVA, MVD, INSYN2A, ISL1, PHYHIPL, CELF5, MPP4, PDGFRA, HSPE1-MOB4, CAMK1D, SOSTDC1, LMO2, MTARC2, DISP2, CHRDL2, SPOCD1, CALHM5, BMP7, ERCC2, DOCK8, ABCA4, LARGE2, ARK2C, AASS, MVB12B, TEX19, STAR, TMEM169, CELSR1, GNG2, CD74, CCND1, HOXA11, CALB2, SEMA7A, RHOJ, LMCD1, DCHS1, HEYL, TMEM8B, DBNDD2, CCDC74B, TLE3, SPON2, DOCK5, IL4R, ADAMTS7, SP8, BEX3, GARIN5A, EPSTI1, IL21R, CASTOR2, PPARG, CELSR2, TRIM9, EID3, ST3GAL5, FMN1, FDXR, ALCAM, GPRC5B, PPFIA2, C20orf204, ANKRD55, COL23A1, ASTN1, CLEC2B, SOBP, PELI2, VGF, WIPF1, PDZD7, DISP3, LBH, CHST6, PGBD5, ST8SIA1, DOC2B, CHRM3, TNNT1, ADGRA2, ENC1, SVIP, MKX, TMEM100, SMAD9, PRRX2, SLCO1C1, SIRPB1, STOX1, LIMS3, STEAP1B, EVC, CHRNA9, NAV3, CHAC1, ZNF385A, RGS5, OCA2, MACROH2A2, CYS1, ACP7, SHISA2, CCDC149, ACTA2, MAP3K10, FGF5, CSMD1, GGT5, GFRA1, CLMP, COL4A4, MATN2, GPR161, RBP1, ASB9, ANKFN1, NR5A2, ADGRG1, MMP14, ADTRP, FRAS1, COL6A1, IL1RAP, PCDH20, CCNA1, DEPTOR, HK2, INHBA, SEMA6C, EMILIN2, FREM2, ICAM1, RASA4B, ACBD7, ALDH5A1, COL6A3, NYNRIN, GRTP1, ARHGEF37, CREB3L2, ZNF704, XDH, SPMIP4, DGKA, ANK3, PHYHD1, SLC16A2, KIF5C, CRABP1, TVP23C-CDRT4, PRLR, MLYCD, TCP11L2, TC2N, TMEM160, NDNF, ZBTB8B, ITGA11, H2BC17, ARSL, TMEM45A, CNRIP1, BMP3, ANKS1B, ADAMTSL1, GPR162, MRAS, GPC3, SKAP2, PM20D2, BTNL9, KCNAB2, KCNMB4, NLRP1, CPA4, CFH, DNMT3A, ADORA1, ZNF554, SHF, GPR27, HSD17B13, ITGA5, TNFRSF12A, FBXO32, EFNA4, ELL3, PLEKHA7, CREB3L4, MME, TEK, TNS2, SNTG1, LRRC75B, PDE2A, ARSI, SLC29A3, BDNF, AFAP1L2, RAP1GAP, ROR1, SAMD4A, HLA-DOB, EYA4, SCN3A, PREX1, SULF2, CES3, CASZ1, BARX2, BMF, APOL6, GUCY1A2, CCN1, PRR7, CCN2, DTX4, HOXA5, LOXL3, TCF12, GRIN1, DNAJC6, ARHGAP28, PRAC2, IL12B, PSG1, NOL4L, FGF12, MEIS3, ACE, LHX8, NPAS3, YPEL1, ADGRL3, FHOD3, PROCA1, ALOX12B, C2CD2, ZC3H12B, ARHGEF4, HBEGF, CES4A, SYT3, RCOR2, LCN2, CARD11, SALL4, LIMK1, LRRC8C, RNF122, TRPC3, AFDN, ACTN2, WNT16, DYNLT2B, ATP2A3, CLIC2, TRIL, BMP5, ARHGAP4, DISC1, ARMH4, HFE, IDO1, PSG2, CDH10, PHF7, PLEKHN1, EPB41L4A, CCN4, DRAXIN, PRSS16, MAGED2, MEX3A, H4C15, IDNK, PDE8B, LGALSL, DOK5, CACNA2D1, FZD4, DRD1, IZUMO1, ZNF853, FHAD1, C1orf116, PDLIM5, GOLGA8G, ACSL6, PRICKLE1, PLAC9, ITGA1, GCHFR, SERPINB7, RAPGEF4, INPP4B, LRRTM1, HTR1B, CXCL1, MALL, SYTL5, ZBTB46, FOXO4, SLC29A4, FAS, RGS4, MCF2L, PRDM11, PCDHGA6, PCDHB15, TNIP3, IL4I1, GALNT14, FMC1-LUC7L2, BACE1, GPNMB, MARCHF3, SH2D4A, LOC728392, HLX, FIGN, MCC, EPHB6, NFKBIZ, ARG2, NECAB2, CXCL10, S1PR1, LZTS1, CLDN11, SNAP25, RGMB, RGS3, NRP1, S1PR5, COL11A2, EGLN3, HOXA10, DOK4, EFNA3, LIN7A, TFPI2, NKX3-1, STON1, GALNT6, DPYD, FHDC1, PAX9, NR0B1, DDIT4, TCF7L1, ALDH6A1, SAMD14, VASH1, CYB5R2, TUNAR, CYBB, LMO4, CCBE1, POLR3GL, FOXP2, POC1B-GALNT4, CABLES1, PIANP, CTTNBP2, ZBTB20, ADAMTS2, HOXA9, PROB1, DNAH2, EMB, NLRX1, NELL1, FAM8A1, PIR, CDKN1C, EPHA6, HES2, IFI16, LRAT, IRAG2, CLDN7, HOXA4, SLIT3, SALL2, KMO, SPOCK3, IL7R, UCHL1, ADARB1, HECW2, ZNF821, KALRN, CD164L2, DSE, ADAMTS15, SLIT2, PDE4B, PRCD, CABCOCO1, PAPPA2, FNDC1, MYL9, SFRP2, ELAVL2, PPARGC1A, PMEPA1, ELOVL7, PTPRQ, HHIP, ARHGAP6, THNSL2, GATA6, PERM1, NID2, SERTAD4, DACT1, PRSS12, PPEF1, GALNT10, LRATD1, PDGFRL, H1-2, LOC124904411, SPTBN2, SCN1A, GPX7, DSEL, TRIM6, TCEAL9, CXCL3, SDC2, TDRP, ISM1, EFHD1, LRATD2, LYSMD4, MGAT3, CD82, FHL3, ENPP2, RSPH1, SEL1L3, CDK14, SIRPG, GLCCI1, CRPPA, CDCP1, AHR, BFSP1, RGMA, FLNC, ZFPM2, GOLGA8F, GCNT1, PPM1L, POLR3G, PLXDC1, HOXB13, EVC2, NOXA1, JDP2, PWWP3B, HIVEP3, GRM4, CHST11, ANXA8L1, SERPINI1, SLC2A3, HMOX1, JAZF1, TUBB4A, PARP16, IGFBP2, PCDHA10, DLX3, ATCAY, PEX11A, SERPINB2, FBLN7, SEMA5A, BAZ2B, FLRT2, BRINP3, NCALD, PNLIPRP3, RAB26, MMP3, C1orf115, CYYR1, PIK3AP1, RAB11FIP1, FRAT1, MAN1C1, DNAJC12, GIPR, ARMCX5-GPRASP2, GDPD1, PICK1, GOLGA8O, DPYSL3, LYNX1, OSBPL10, SHISAL1, BAALC, ARL4D, MMP15, NPR3, CLDN1, SFMBT2, TNK1, SIM1, HMGN5, GLIS1, ZNF618, INKA2, FLT4, CHD5, ZNF425, PPARGC1B, LRRC8B, EXD3, MAPT, CA4, TCEAL8, MAGEB17, PHLPP1, KIF21B, XAF1, AMH, KCNIP1, DCHS2, CHI3L1, FMNL1, LRRC17, CRISPLD1, APBB1IP, PTN, GATA5, ISY1-RAB43, SRCIN1, TRIM5, RIMS3, PLCL1, TMEM117, TUBA1A, PCNX2, COL1A1, ANO1, HOXC4, SFRP1, ENPP1, RNF144B, CYFIP2, ADAMTS19, OPRL1, SLC5A3, LRCH2, LPIN1, PSG5, ABI3BP, L3MBTL3, CD24, GJD3, PRKG1, FAM120C, ATL1, PCDHGA10, TMEFF2, MSR1, H3C10, NKAIN1, NFIA, ESM1, RIPK4, ATP10A, RBM47, BTC, SLC16A7, TNFAIP2, FMOD, FJX1, LRIG1, DLX6, CTSL, IGFN1, PLEKHG4B, ADAMTS6, NTNG1, YPEL2, MYO5B, LRP1B, RNASE4, RND2, MLLT11, B3GALNT1, ZSCAN31, GLI2, ABCA1, G0S2, PRXL2A, H2AC11, NCAM2, RSAD2, LSAMP, CPE, ASB5, MAP2K6, OLFM2, CFAP299, UBA7, PRR5L, SOX11, SPHK1, APLN, ADRA1B, HCAR1, MAOB, COL4A1, ARAP3, RBP4, S1PR2, TM7SF2, GPER1, CYTH3, KLHL7, RAPGEFL1, MOV10L1, EPHA2, GLDC, TM4SF18, GPRC5C, EPHB2, GTF2IRD2, GLI1, FZD3, FBXO15, EDIL3, TMTC2, ZNF385D, HOXA1, ROBO4, H4C9, ACP6, RGS22, CCDC126, SLC16A13, SOX3, SOX15, TTLL1, CHN1, IL16, BEND5, HSD17B6, PDE1C, ADAMTS12, VANGL2, BTG2, BOC, SLC7A8, TGM2, SLC2A10, RASL12, SLC27A6, PSD4, ANPEP, ADGRG2, TENM2, F2R, KCNU1, DLX4, PALM, CHL1, CD274, ZP4, ARMCX4, MRGPRF, GABRA4, UBE2QL1, ARHGAP22, CENPV, ATP8B1, AGAP2, FBLN2, ALX1, GGT1, STC1, SMOX, PCYT1B, HS3ST1, TBX1, NBEA, LMO7, RIMS2, ADAMTS14, FZD8, HLF, SPEG, PDZD2, GALR1, DCN, ABCA9, COL14A1, PDGFRB, OLFML3, SRGN, ZFP92, OSMR, KCNS2, IL33R, ST8SIA2, ARHGDIB, SCG2, SESN3, GALNT5, MMP1, LANCL1, RIMKLA, PCDHB5, PERP, SLC15A2, NOX4, SH3PXD2B, ZNF665, GPC4, RELB, DMTN, CDKL5, COL21A1, CNIH2, NLRP11, IDH2, ZNF597, STX1A, RCAN3, TP53I11, ODAD2, ABCG4, CXCL2, HPD, CPM, XK, CHI3L2, CDH18, EIF4E3, GAREM1, NEU4, MOK, PI15, PLEKHA8, KRCC1, BTNL8, PTRH1, STEAP3, GLIPR1, NABP1, MNX1, DRGX, NES, IFTAP, PLEKHH2, ZDHHC22, BGN, CACNB3, SLC25A45, MAGED4, CBX2, MRPS6, ETV1, CGNL1, SLC1A4, KIAA1549L, UNC5C, HAND2, FBXW4, FBN2, INPP5J, CTSB, TRAF1, SLC4A4, FANCF, SCN4B, EMILIN1, ARTN, GRIN2A, CCDC39, QPCT, NR2F1, C1RL, ADCY5, MEX3B, DDR1, PURG, PLCXD2, ZNF311, PLK2, ACSS1, MSRB2, SLC44A5, GSAP, HOXA3, ECE1, JHY, CA5B, UGCG, APCDD1, MYCN, TNS1, CEND1, STAC, CASTOR1, WDR97, AVPR1A, CLSTN2, LAMA4, DOCK3, ACADSB, FAM117B, DENND2B, CXCL5, SBK1, HRK, FAM117A, KLHDC9, NAP1L5, ADAMTS13, HUNK, RIN2, ZNF141, RAMP1, JPH3, ADD3, QRFPR, HPGD, LCE2A, JAM2, GDPD5, KREMEN1, TMSB15A, RHOBTB1, WSCD1, CLSTN3, SLC16A14, DCLK1, ADGRB1, C11orf87, LAMA2, PMF1-BGLAP, MMP11, STBD1, NIPAL3, SEMA3A, VASH2, IGSF9, PRPH, GABRD, PPL, ADAMTS9, RASSF2, ZNF516, RTN4R, LYPD6, CYP27A1, IRS4, DMRT3, ATP2B2, RGS9, RIMBP3, H4C14, ARHGAP24, BCAT1, NMRK1, LEPR, FIBIN, NCEH1, PRRX1, RIMBP3B, LGI2, CADM4, CAND2, FGF1, KIAA0408, GNG4, ITGB8, FCGRT, RASA4, ZKSCAN3, BAIAP2L2, DNM1, SHC4, WNT5B, PGF, MATCAP2, SORCS1, NPAS2, C5, YPEL4, TRPV4, MARCHF9, F2RL1, UTP14C, H3C6, TACR1, EFNB2, GRB14, KIAA0825, CD7, PACSIN3, TES, DOK6, CSF1, DEMA1, GYG2, ADM2, PCDHB13, GRIP1, PALMD, GNAO1, H2BC5, LRRIQ1, EPHA5, TGFB3, HOMER2, CTPS2, PLCD4, KCNQ1, PIK3C2B, PSD3, RARB, GABARAPL1, TMEM150C, KIAA1549, HR, NYAP1, ITGB3, MYO15B, RNF207, FSCN1, ZNF713, MMP25, CIITA, PLEKHO1, IL13RA2, SDC4, GJA3, POU6F1, HS6ST3, COLEC12, ACSF2, INSM2, NRG1, PLA2R1, CXCL8, RNF24, PRDM8, GSTA2, IL36RN, GREB1, CHRDL1, TMEM26, HIP1R, RHOU, PDCD1LG2, ZNF320, BEGAIN, BCL11A, COL9A3, DLC1, RNF152, THBS2, RNF150, PCDH15, THRA, TLL1, KCTD12, NT5E, ZDHHC15, GBP2, MEF2C, HOXA7, ATP9B, KAZALD1, PITPNC1, TLR3, SVEP1, ELAVL3, NEDD9, DCLK3, TINCR, BTN3A3, TAPBPL, ERAP1, HES4, TOX, C13orf46, HRH1, IGSF3, PLEKHG3, SMPDL3B, CLDN15, FAAH2, TNFRSF25, COL5A3, GLIPR2, ZCCHC24, LAYN, TEX13C, WNT3, PLAAT1, TMEM184A, PARD3B, STK32B, RGS20, GPR87, PIEZO2, VLDLR, SUSD5, PLAC8, TMEM178B, ALDH3A1, RFX8, BRSK2, ZNF862, SLC16A4, CDC42EP5, FGF9, PPP1R3F, CNGB1, PRRT2, ABCB1, CACNA1E, CACNG4, ZCCHC18, CREB5, GLT8D2, FAM171A2, YBX2, HOXA13, PDLIM3, PRSS36, FOSL1, TP73, GAS2, FZD1, SLC25A21, WNK2, SEPTIN3, BLVRA, ZBED3, HTR1D, BTBD19, APOLD1, RRAD, NREP
Column: ijbsv21p2201s2.xlsx-S7_BT549_control-FAT1_OE-gene_id

Paper: PMC11900804 (part 1 of 2)
